Source: Rummagene, which extracts columns of genes from supplementary tables. Genes are given as human symbols even where the study used another organism, and not in the table's order.

Genes (696): PLXNC1, THBS1, BTBD19, LRRK1, FXYD7, CD44, ABCD2, TMEM14C, TPRG1, CD82, PCNX2, GZMK, SLITRK5, NCF1, LTBR, SETD7, CSF2RA, DST, ADM, HAPLN3, SIPA1L2, AXIN2, HSD17B8, EMP1, SYDE2, MCOLN2, PGGHG, DUSP16, P2RY13, TC2N, DNAH14, CDKN1A, BANK1, SDC4, RPS6KA2, MAML3, NT5DC2, PPFIBP1, HLA-DQB1, KIF5C, CCR8, GRAMD1A, AHR, MBOAT2, TGM2, KIAA1217, DERL3, EPHB6, KLRC2, ADCY3, SPTSSB, PENK, STK33, DUSP4, ID3, CYP26C1, NUDT16, KYNU, ZNF382, SIK1, GPR55, GPR82, SLAMF1, SCMH1, INPP4B, CASK, NUSAP1, EEIG1, SIRPG, CDCA7, SHD, PCDH9, HLA-DRA, CYFIP1, CRTAM, RETREG1, SWAP70, NOD2, ARSJ, CARMIL1, PDLIM4, COBLL1, TRIM47, DNMT3B, PRCD, NDRG4, TMOD2, LRRK2, STAB1, MSLN, IGF2BP2, EVC2, CD5, C3orf52, PRELID2, PDE9A, TP53INP1, USP44, P2RY14, STYK1, GCSAM, NT5DC3, CSF1, KLRC4-KLRK1, IL23A, COL4A3, TRIB1, TRIQK, LDLRAD3, PNPLA7, ENPP1, SORBS3, LST1, NBEA, RASD1, ID1, IMMP2L, ITM2C, FCRL5, APOBEC3B, BEX3, SRGAP3, CTSH, MYRIP, KRT18, COL4A4, CLDND1, RRAGD, S100A13, ME1, RCAN3, CD52, GNAQ, MPV17L, MYO7A, NELL2, MMP17, YWHAH, CCL20, HHAT, CCR5, ZC3H12B, NEK10, CYBB, JCHAIN, MID1IP1, CDK14, KCNN4, PLEKHA7, PACSIN1, P3H3, KLRC1, VAV2, MAL2, MACC1, CASP6, TNFRSF10A, NRM, DGKH, MYO1B, SOCS1, HDAC11, ATP1B1, CFH, CD27, SLC9A7, HTRA1, RNASE2, SESN1, COL16A1, IL6R, TOX2, STRBP, PDE4B, LEF1, TMEM200A, PAQR6, URB1, PLXNB2, GPR171, CCDC88A, VSTM2L, B3GALNT1, MBOAT1, PFKFB2, SNCA, LMO2, LPCAT2, FBLN5, SLC41A2, MATN2, RGCC, LDLRAD4, SEC14L6, EPHB3, STAC, RAB15, NR4A1, RHPN1, SLCO2A1, SAMD4A, MAML2, LTB, GAS2L1, ALOX15B, ACACB, KANK1, KIF16B, S100A9, CHPT1, JUP, CDC20, KIT, HIP1, MCM4, NREP, RUNX2, SCARB1, UNC93B1, TRABD2A, LRRC63, SORCS1, LPAR3, ABCB5, PLCL1, FLT4, UGGT2, RAPGEF5, ANO9, WDR86, CD2, FHL1, C2CD4D, PRAM1, NBL1, MPZL2, MEGF6, PEG10, CRACR2B, BCL11A, TSPAN18, DACH1, SGMS2, SGCB, RBM11, LZTS2, ANXA5, SPRY2, RNASE1, EREG, RETN, LHFPL6, ADAM19, PTP4A3, GPR183, CMTM7, ZFYVE9, GNA15, CXCR6, DOCK7, MCF2L2, SLC4A3, PDE8B, TPBG, HVCN1, HDAC9, QTRT1, CCR7, AIF1, FXYD2, ZEB1, IL7R, ZNG1A, RASSF8, HLA-DMA, NR3C2, EPHA1, OXNAD1, EXD2, MSRB3, IL1R2, HOXA10, DAB2IP, RASGRP4, TRPS1, TTN, P2RX1, VCAM1, DIPK1C, IFI44L, CRACDL, EEPD1, MMP25, SCML1, SAP30, FBXL16, CEP112, IL5RA, MZB1, GRAMD1B, USP53, SPINK2, EPGN, SESTD1, SSBP2, CDCP1, COL24A1, TCF4, ZFHX3, TK1, AGPAT5, HABP4, MGAT3, TTC8, GRHL1, AGAP3, HECTD2, CACNB1, THNSL1, PAWR, PDCD4, RGS1, SLC29A2, ZBTB32, BIRC3, CREG1, SELL, IL33R, CSF2RB, LIF, CD84, PGBD1, EPPK1, ZNF521, MORC1, CYP4F22, TIAM1, SPINT2, ADGRD1, HOXA9, SUSD3, CCSER1, BCO2, CIITA, TNFSF13B, PIK3R6, GPR34, ZNF471, TACC3, DPY19L2, PTMS, LZTS1, SDK2, CD101, F12, ZNRF1, SMOX, HLA-DQA1, NCF4, ATP7B, CLNK, SGK1, SV2A, SLC4A10, TRAT1, FNBP1L, TEC, DZIP3, CD8B, RAB32, BMP2, LNX1, LRP1, IL1R1, ABO, CKMT2, SPECC1, SPIN3, GAB1, ARMC9, LYZ, HMGB3, PNMT, MICU3, B4GALNT1, PLEKHG1, CDYL2, ITGAD, AFAP1L1, ENTPD1, KLHL13, MPZL3, IGLL5, EPS8L2, USP6NL, TYMP, INHBA, FAR2, LRRC75B, BEX5, JAML, SERHL2, XCL2, SOX4, SCN1B, TMIGD3, MNDA, SOCS3, ITSN1, ABCA1, ASPH, CLIC5, ZNF215, STARD10, ST6GALNAC2, ZNF497, INPP1, ZMAT4, FLT3, PRKAR2B, B3GNT8, SLC8A1, CTHRC1, HID1, CD200R1, LRMDA, CARD10, RBM47, HHEX, RLN1, PRKAR1B, ARHGAP24, ALCAM, CAMK4, PHLDB1, IGFBP4, MCAM, ZBTB46, COTL1, CRIP2, PFN2, EPCAM, MYEF2, CNR2, CTTNBP2NL, KLHL6, MYC, P2RY10, SPRY1, LMO7, KLRC4, ABCC1, SMARCD3, LPAR1, LRP5, THEMIS, GNB4, CA2, DAPP1, PLEKHH2, WDR72, DOK3, GSTM3, TNFSF4, TNFRSF21, SLC16A10, IFNGR2, CDHR1, EPS8L3, SORT1, DPP4, GPD1L, ADGRG3, EPHX2, VIM, GNAI1, MTM1, PLP2, ITGA1, RMI2, E2F2, TNS3, DMKN, KDSR, MS4A6A, PPP1R14B, MMRN1, DSE, DPPA4, HLA-DRB1, FLNB, TNFRSF11A, RORC, SELENOM, DENND5A, RNF144B, AMPD3, RIN1, ALDH3B1, MSC, IL2RA, GPR68, SULT1A1, LTK, TAF4B, GPR157, EPAS1, TTLL10, YBX3, PDCD1, RGS18, PAPLN, HK3, PTPN13, CLU, PRAG1, SEMA4A, HELLS, FAM241A, CRYBG3, TNFSF8, SPINT1, IL9R, SH3BP4, MVB12B, TNFRSF19, IL23R, IL4I1, ADAMTS17, CD180, BLK, CD28, CD3E, C4A, TBC1D9, CABLES1, IGSF9B, SYPL1, SH2D3A, CENPF, CD33, INSR, KLRC3, TPCN1, ZNF165, DTX1, MAPK12, HRH2, ZNF667, PRDM16, POU2AF1, KIF23, SMIM24, NECTIN3, JAG1, SERPINA1, AIG1, TOB1, TLR4, XCL1, NLN, TAF9B, ANK3, CENPU, IL13RA1, SIGLEC14, NPDC1, UBASH3B, KIF11, HOOK1, HOXA5, HEMGN, SYCP3, IL18, DISC1, ZBTB18, TCF7, NECTIN2, FUT8, MYO15A, MGLL, SUPT3H, TANC1, GAPT, CPNE7, CXCL1, ST6GALNAC3, NFE2L3, APP, DBNDD1, ITPRIPL2, TCEAL4, KIAA1671, AQP3, SNN, KLHL23, AFF3, CERS6, TBC1D8, GAPDHS, CAPG, WDFY4, PFKFB3, ARHGEF40, PRSS21, LAG3, FAAH2, COL9A2, SIT1, WHRN, CEACAM4, GPM6B, CCR1, CLIC4, JAKMIP1, CD40LG, TNFSF11, LSR, SIRPB1, KCNK5, PTPRD, TMEM38A, SNAP91, SPATS2L, STARD9, KCNK17, CYGB, SNX30, THEM5, GRK3, TIE1, PERP, CCR2, GREM2, MREG, MTCL1, GEM, PXYLP1, DKK3, FGD4, CCDC141, NAV2, LMNA, HNRNPLL, PLEKHN1, PARVB, RNF207, NFIX, MAN1C1, FAM135A, CHKA, RBMS3, REPS2, GLIS3, IRAK3, KCNQ1, MCC, MCF2L, TNK1, RELL1, C2CD2, CXCL2, FAT3, HLA-DMB, CDO1, FAM167A, ZC2HC1A, MDFIC, CD3D, TNR, TIMP2, NRP1, TTC24, FAM117B, MAP7, UBASH3A, CEP68, HLA-DRB5, CD3G, TLR2, CXCR3, KCTD12, MEST, BEND5, GAS6, RAB3GAP1, TP53I11, IL6ST, SLC5A2, PATJ, CFAP70, SLC29A1, SLC17A9, PPP1R9A, CORO2A, SAMD12
Column: 41467_2024_53376_MOESM2_ESM.xlsx-S4_hu_NK_signature_gene_list-Unnamed_1

Genes (377): ANXA4, DBNDD2, B3GLCT, FAM53B, FCRL3, PRSS57, S1PR5, MTSS1, DRC2, CREM, RAI14, FCRL6, PCDHGA10, PI3, LPAR5, AKR1C3, ABTB3, RAP2B, HDDC2, EFNA1, PDE4D, SPRN, TREML2, SPTBN5, PELI2, CEP78, ADGRG1, IGF2R, KIR3DL2, RASA3, RPL39L, NCR3, NQO1, FAT4, PDE2A, SELPLG, GNAL, SLC25A4, PTGDS, TBXAS1, LAIR1, NBPF3, AJM1, NINL, ITGAM, HOXB3, TTYH2, FSIP1, ADGRB2, OSBPL5, ARAP3, SEMA4C, SYT11, SCD5, S1PR1, DENND2B, IGFBP7, SPON2, SORBS2, KRT72, CD244, SMYD4, FCGR2B, PTPRJ, CERCAM, MYOM2, MGAM, SSX2IP, C12orf75, LAYN, PDGFRB, HEATR9, ATP11A, CISH, PXN, TMCC3, LGR6, SHB, TLR3, PRSS23, PROCR, VLDLR, MUC12, PAFAH2, SLC15A4, UCP3, TKTL1, ANKRD9, PDZD11, GLI3, PCGF6, XKR8, GK5, GOLM1, ICAM2, IL12RB1, OPHN1, SLC25A20, CMKLR1, CHST2, SPIRE2, GZMA, EBP, INPP5A, BNC2, PHYHD1, CST7, GZMM, CTBP2, PTCH1, ITGB2, ABI3, MMP23B, CELSR2, CDHR3, HES6, CLIC3, CYBRD1, BMERB1, CCL18, NCS1, HDX, IRF6, KIR3DL1, FGFR1, KIFC3, DSTN, GNGT2, SH2D2A, FAM169A, CTIF, NTNG2, SH3BP5, DTHD1, GOLGA8O, SIGLEC9, C8G, PTPN12, RAMP1, FBXO6, TRIM17, SYNJ2, TRPV3, RHOBTB3, LYPD3, GNPTAB, HTT, CAPN5, H4C6, PHLDB2, AFAP1, KCTD10, PLAAT2, ZFYVE28, RBPMS2, HAVCR1, CACNA2D2, PCBP4, TBC1D30, DDR2, ABHD17A, MARCKSL1, FRMD6, FCGR3A, TSHZ3, LYAR, SLC1A7, LRRC43, RASSF4, TM6SF1, RDH10, CXCR2, LIM2, PLEK, DGKK, UBE2F, WDCP, SCIMP, FEZ1, RGS9, KRT2, GRK5, TNFRSF1B, NGFR, ETV5, SULT1B1, DOK2, IFNG, UAP1, ATP9A, TTC16, GPA33, VCL, C1orf21, ADGRG5, SLC6A4, PRF1, MROH8, FLNA, SBK1, IFIT1, LPCAT1, ARHGAP8, ZFTA, GIMAP4, CASZ1, NDFIP2, ORM2, SLCO4C1, CAPN2, ZEB2, HOXB4, PLOD1, NME8, HS3ST3B1, SLC38A12, GAREM2, ARVCF, HIVEP3, ASCL2, RAP1GAP2, PCDH1, COL13A1, FBLN2, DRAXIN, ADRB2, COLGALT2, PAK6, SLC2A8, ADGRL1, PALLD, TENM1, CCL4L2, CASTOR2, ARPC4-TTLL3, MLC1, PCDHGB6, NPC1, CCNB3, NKG7, LANCL3, PTPRR, NUAK1, AXIN1, SLC16A6, SPHK1, MAPK7, FAM78A, GZMB, FAM110C, RGS12, B3GAT1, RPS6KL1, PODN, TIPE2, P2RY8, MYRF, MLLT11, TUBB4A, DNAAF11, FHL3, ERFE, GNG2, PIF1, TFDP2, ARL4C, ADAM15, SYNE2, CARMIL3, ADAP1, ZBP1, MGAM2, ENC1, NXT2, CAPN15, KIF19, LRRN1, NMUR1, THEMIS2, SLAMF7, SOX13, HAVCR2, KLRG1, PCSK5, LINGO2, SETBP1, ST3GAL4, EBF4, KRT73, ADAMTS14, TFR2, AK5, NUDT11, SGSM1, UNC119, CCDC28B, EFHD2, CHST10, TGFBR3, JAZF1, CHI3L2, ACOT4, BOK, PGC, HMOX1, ROPN1L, BSPRY, SIGLEC7, DAB2, MC1R, TMOD1, GUCY1B1, CXCR1, TTC38, ESR2, KIR2DL1, LILRB1, APOL6, SLCO3A1, PARP15, PPM1L, SMKR1, NCKAP1, HOPX, PSAT1, PDZD4, ST8SIA6, FCGR3B, PPIL2, AGAP1, TIMD4, SYNGR1, BPGM, TBX21, GSAP, ERBB2, SSBP3, FGFBP2, RAB38, SORCS2, CD247, PLAAT4, GRAP2, F2R, TMEM171, PYHIN1, DUSP14, FHAD1, EFCC1, PLEKHA4, GZMH, LMNB1, ZCCHC17, GIPR, PLAC8, LFNG, GOLGA7B, ARHGAP42, C19orf84, PLEKHG3, PRR5L, FGL2, GPR141, PGF, KIR2DL3, SYNE1, LIPC, CARNS1, HS6ST1, ZBTB44, LAIR2, TFEB, SORL1, PTPRB, DLEC1, LGALS9B, CX3CR1
Column: 41467_2024_53376_MOESM2_ESM.xlsx-S4_hu_NK_signature_gene_list-Unnamed_2

Genes (12): IL16, GRN, TNFSF13B, VEGFA, TNF, CD40, NAMPT, TNFSF11, OSM, CRYGC, FASLG, MIF
Column: 41467_2024_53376_MOESM2_ESM.xlsx-S13_mu_sc_cellchat-Unnamed_1

Paper: PMC11496546
